Paper: PMC6068090
Source: Rummagene, which extracts columns of genes from supplementary tables. Genes are given as human symbols even where the study used another organism, and not in the table's order.

Column: main.nxml--Gene_Symbol
Caption: The RWR-based method identified 128 putative genes. Five of them, which are listed in **Table 5**  Important Putative Genes Yielded Only by the RWR-Based Methodp ValueSNAI2FGF4GSK3AWNT16DLX5
Genes (5): DLX5, FGF4, GSK3A, SNAI2, WNT16
